Paper: PMC5765310
Source: Rummagene, which extracts columns of genes from supplementary tables. Genes are given as human symbols even where the study used another organism, and not in the table's order.

Column: CAS-109-43-s004.xlsx-Sheet1-Supporting_Table_S2_Microarray_analysis_in_original_and_IFN-g_treated_cell_lines
Caption: machinery (APM) component genes in IFN‐γ sensitive and not IFN‐γ resistant cell lines (Table **S2**)  Click here for additional data file
Genes (33): AKT1, AKT2, AKT3, HFE, HLA-A, HLA-B, HLA-C, HLA-DPA1, HLA-DPB1, HLA-DQA1, HLA-DQA2, HLA-DQB1, HLA-DQB2, HLA-DRA, HLA-DRB1, HLA-DRB3, HLA-DRB4, HLA-DRB5, HLA-E, HLA-F, HLA-G, JAK1, JAK2, JAK3, MAPK1, MAPK3, PDCD1LG2, PSMB10, PSMB8, PSMB9, STAT1, TAP1, TAP2
